Gene lists read by software from the paper's tables and supplementary files (Rummagene). Names were converted to human gene symbols, whatever the organism studied; row order is not kept.

Genes (69): NCR1, GZMH, CR2, TRAT1, NKG7, CTSW, CD5, ADAP2, CEACAM3, PRF1, MMRN1, COL6A1, CD1A, COL6A2, CD84, FCAR, CD1E, CD163, CD3D, FAM124B, KLRD1, TCL1A, DCN, CD8B, ACVRL1, HAL, CD3G, TIE1, CSF1R, SIRPG, DIPK2B, COL1A1, SPIB, CD79A, CTLA4, TFEC, CD68, GNLY, KLRB1, ICOS, MYCT1, XCL1, MMRN2, KIR3DL2, CAVIN2, TNFRSF17, VWF, GZMB, CD8A, GZMA, CLEC10A, FCRL2, MS4A4A, EMCN, EDN1, CD22, CD28, CD1B, CD6, COL3A1, BLK, CD19, PLA2G7, TAGLN, KIR2DL4, ROBO4, FPR3, MS4A1, MTCP1
Column: KONI_A_2386789_SM3932.xlsx-Table_6_-_Bockmayr_immune_genes-Table_6_Overview_of_the_immune_signature_genes_curated_by_Bockmayr_et_al_2019

Genes (43): MMRN1, CD5, COL6A1, MTCP1, PRF1, CD8A, CR2, CD28, COL3A1, CD163, TIE1, CD3D, MS4A1, COL6A2, COL1A1, CSF1R, CD3G, NKG7, CD68, GNLY, CD1E, VWF, MS4A4A, CD6, KLRB1, CD19, CLEC10A, BLK, GZMH, CD22, CD79A, TAGLN, KLRD1, GZMA, SPIB, ACVRL1, PLA2G7, HAL, XCL1, CD8B, FCAR, CTSW, GZMB
Column: KONI_A_2386789_SM3932.xlsx-Table_7_-_Immune_genes_used-Table_7_Overview_of_the_immune_signature_genes_curated_by_Bockmayr_et_al_2019_that_were_available_in_all_the_datasets

Paper: PMC11318680
